Source: Rummagene, which extracts columns of genes from supplementary tables. Genes are given as human symbols even where the study used another organism, and not in the table's order.

Genes (33): ABCA1, AQP9, AZU1, BPI, CAMP, CLEC1B, CTSG, CYBB, DAB2, DDIT4, DEFA3, DEFA4, ELANE, F13A1, GNLY, GP1BB, GZMB, ITGA2B, JAM3, JAML, LTF, MMD, MMP8, MPL, MPO, PF4V1, PGLYRP1, PPBP, PRF1, PROS1, PRTN3, RNASE3, TSPAN9
Column: etm-14-03-2040.nxml--Unnamed_0
Caption: of plasma membrane pathways were down-regulated (Table III). Genes up-regulated following with rikkunshito treatment (**Table IV**)  Selected microarray of DEGs significantly altered before and after chemotherapy in the CTH+R group and regulated in the opposite direction before to and after chemotherapy in the CTH groupEnsembl IDENSG00000177455ENSG00000156738ENSG00000272398ENSG00000105369ENSG00000007312ENSG00000240505ENSG00000048462ENSG00000172179ENSG00000125498ENSG00000277725ENSG00000243772ENSG00000189013ENSG00000213809ENSG00000134539ENSG00000277650ENSG00000095303ENSG00000101856ENSG00000117400ENSG00000160593ENSG00000185745ENSG00000109272

Genes (19): CD19, CD24, CD79A, CD79B, IFIT1, JAML, KIR2DL1, KIR2DL3, KIR2DL4, KLRD1, KLRK1, MPL, MS4A1, PF4V1, PGRMC1, PRL, PTGS1, TNFRSF13B, TNFRSF17
Column: etm-14-03-2040.nxml--Unnamed_3

Paper: PMC5609175
